Paper: PMC12169079
Gene lists read by software from the paper's tables and supplementary files (Rummagene). Names were converted to human gene symbols, whatever the organism studied; row order is not kept.

Column: LIV-45-0-s002.docx-2-Gene; LIV-45-0-s002.docx-2-Ensembl_ID
Genes (67): CLEC4C IFNG FABP5 FUT4 MUC1 CD5L IL17A CR2 CLEC9A CD207 ICOS WDFY4 CD7 TP63 TNFSF8 CDH1 BCL6 B3GAT1 LYVE1 CCR8 LYZ CYP3A7 XCR1 IL7 CD34 BCHE MYOG NECTIN3 COL13A1 IL21R CD69 DES PDPN SCD TNFRSF4 IL12A KRT7 PAX3 PECAM1 HEPN1 SOX10 TNFRSF13B CYP2A7 COL1A2 TOP2A COL11A1 FAP PMEL BLK KRT19 NCR1 GLUL TTF1 MLANA BATF THBD MPO KRT18 SIGLEC8 TAGLN FBLN2 MMP14 MYOD1 S100A2 PAX7 AICDA PDGFRB

Column: LIV-45-0-s002.docx-3-Gene
Genes (19): ATM SAMD3 TCF7 KLRD1 KLRK1 VSIG4 S100A9 FGR CORO1A TRAT1 CST7 KLRF1 KLRB1 CD2 TC2N DCN PTPRC CXCL14 GZMK
